Gene lists read by software from the paper's tables and supplementary files (Rummagene). Names were converted to human gene symbols, whatever the organism studied; row order is not kept.

Genes (14): TNFRSF10D, TIMP1, BMPR1B, GPNMB, MMP12, CCL25, CCR9, WFIKKN2, IL17A, IGFBP7, IL3, TNFSF10, TNFRSF1B, MMP15
Column: fneur-11-552470.nxml--Protein_relative_expression
Caption: exhibit significantly different expression between stroke and stroke with previous TIA ≤ 24 h (**Table 5**)  Differentially expressed proteins in acute ischemic stroke patients (no previous TIA) and stroke patients with previous TIA within 24 hACTIVIN BANGIOPOIETIN-4ALK-6CCR9CRIM 1FGF R4WFIKKNRPHRG1-alphaIFN-alphaIGFBP-7IL-1 F10IL-17IL-3IL-6 RLEPTIN (OB)LIPOCALIN-2MAC-1MMP-12MMP-15MMP-19GPNMBCCL25TIMP-1TNFRSF1BTNFSF10TNFRSF10DVEGF R2 (KDR)

Paper: PMC7658473
